Gene lists read by software from the paper's tables and supplementary files (Rummagene). Names were converted to human gene symbols, whatever the organism studied; row order is not kept.

Genes (9): TLR5, TLR3, TLR1, TLR2, TLR7, TLR6, TLR10, TLR4, TLR8
Column: main.nxml--TLR
Caption: identified in humans and mice, and some of their known ligands are listed in **Table 1**  Toll-like receptors in the central nervous systemMicrogliaTLR1TLR2TLR3TLR4TLR5TLR6TLR7TLR8TLR9 (intracellular)TLR10TLR11

Paper: PMC7173529
